Source: Rummagene, which extracts columns of genes from supplementary tables. Genes are given as human symbols even where the study used another organism, and not in the table's order.

Genes (714): A4GALT, AARS2, ABCA6, ABCC10, ABHD18, ABHD6, ACAD10, ACAP3, ACCS, ACOX3, ACTR3C, ADA2, ADAM17, ADAM28, ADCY3, ADCY7, AFF3, AFG1L, AFG2B, AGAP4, AKAP11, AKAP9, ALG11, ANGEL2, ANGPTL6, ANKMY1, ANKRD11, ANKRD13C, ANKRD26, ANKRD36, ANKRD36C, ANO9, AP4B1, APC, APPL2, ARB2A, ARFGEF2, ARHGAP11B, ARHGEF12, ARHGEF7, ARL17A, ARL17B, ARRDC3, ARSG, ASB1, ASTN2, ASXL1, ATAD1, ATAD3B, ATF7IP2, ATG10, ATG2A, AUH, AVIL, BACH2, BAG5, BCAR3, BCL11A, BCL2L1, BDP1, BICRAL, BIN1, BIRC6, BKGD, BLTP1, BRD8, BRIP1, BTN2A1, BTNL9, C12orf43, C19orf12, C19orf47, C1GALT1, C2orf42, C5AR1, C5orf24, CA5B, CADPS, CAMLG, CATSPER2, CBFA2T2, CBR4, CCDC107, CCDC122, CCDC134, CCDC159, CCDC171, CCDC18, CCDC7, CDAN1, CDC34, CDC42SE2, CDIN1, CDK12, CDK5R1, CDK5RAP1, CDKL1, CDYL2, CEACAM21, CELSR1, CENATAC, CENPI, CEP128, CEP164, CEP295, CEP350, CEP41, CEP63, CEP72, CEP85L, CFAP119, CFAP20DC, CFAP251, CFAP73, CFL2, CHD1L, CHD7, CHD9, CHIT1, CHMP7, CHSY1, CIT, CLASP2, CLHC1, CLK2, CMPK2, CMSS1, CMTR2, CNOT6, CNPY3, CNR2, CNTRL, COL4A3, COMMD10, COMMD8, COQ6, CPSF6, CPXM1, CR1, CRACD, CREBZF, CRELD2, CRHBP, CRIP3, CUL9, CYB5R4, DBF4B, DCAF1, DCAF16, DCAF17, DCAKD, DENND1B, DENND4B, DEXI, DGKD, DHRS12, DHRS4L2, DHX16, DNAH1, DNHD1, DOCK7, DONSON, DPEP2, DRAM2, DTWD1, DYRK4, ECD, EDEM2, EGR2, EHBP1L1, EIF3C, EIF3CL, EML6, EMSY, ENDOV, ENGASE, ENOSF1, ENTPD5, EPHX2, EPM2AIP1, ERI2, ERMARD, ESR1, ESR2, EVC, EVC2, EVI5, EXO1, EXT1, FAM149B1, FAM174B, FAM177A1, FAM194C, FAM204A, FAM228B, FAM81A, FANCB, FANCG, FANCM, FARS2, FBXL20, FBXO34, FBXO42, FBXO46, FBXW8, FCRL5, FGD2, FHIP1B, FHOD3, FKTN, FLVCR1, FNDC1, FOCAD, FOXJ3, FOXP1, FRA10AC1, FRK, FRS2, FRYL, FUBP3, FUOM, GALNT14, GARNL3, GARRE1, GATAD1, GBF1, GEN1, GET1, GGCX, GGNBP2, GIGYF1, GMDS, GNAZ, GNGT2, GOLGA3, GRAMD1B, GRAMD4, GRAPL, GSAP, GSE1, GTF2E2, GTF2H2, GTF2IRD2, GZF1, H2BC11, H2BC15, H2BC5, H4C8, HACE1, HEATR3, HECTD4, HELQ, HEMK1, HERC1, HINFP, HIVEP2, HMBOX1, HNRNPF, HOMER2, HP1BP3, HRK, HUWE1, HYCC2, ICE1, ICOSLG, IFI27L1, IGFLR1, IKZF2, IL12RB1, IL4R, INVS, IQCB1, IQSEC1, IRF4, IRGQ, ITIH4, ITSN2, JAK2, KANTR, KAT2A, KAT6B, KATNAL1, KATNIP, KCNMA1, KCNQ5, KDM1B, KDM6B, KIF18B, KLC1, KLF13, KLHDC4, KLHL3, KMT2D, KRCC1, KYAT3, LDLRAD4, LHFPL2, LHPP, LIMA1, LINS1, LNPK, LPGAT1, LRBA, LRRC37A2, LRRC37A3, LRRC37B, LRRFIP2, MAD1L1, MAML3, MANBA, MAP2K6, MAP3K10, MAP3K7CL, MARF1, MAST3, MAST4, MBD5, MBP, MBTD1, MEA1, MED20, MELK, MELTF, METTL15, MGA, MGAT3, MIOS, MIX23, MNAT1, MORC4, MRM2, MRPS27, MRPS28, MRS2, MSH5, MTCL2, MTR, MTRF1, MYO15B, MZF1, N4BP2L2, NAA38, NBEAL2, NBPF11, NBPF15, NBPF9, NCALD, NCAPD3, NCOA5, NCOR2, NDUFAF3, NDUFAF6, NF1, NFX1, NFYA, NHLRC3, NIPAL2, NISCH, NKTR, NOL10, NPIPB13, NSD1, NSUN6, NUBPL, NUDCD3, OGFRL1, OSBPL7, OTUD3, P4HA1, PABIR2, PABIR3, PALLD, PARG, PARN, PATL1, PATL2, PAWR, PAX5, PCGF5, PCNX1, PCNX2, PCNX3, PDE4D, PDPR, PDSS1, PDSS2, PEAK1, PER2, PEX26, PGAM5, PHACTR1, PHACTR4, PHC1, PHIP, PHLPP2, PHTF1, PIGB, PIGL, PIGV, PIK3C2A, PIK3CD, PIK3CG, PKD1, PKD2, PKP4, PLA2G4C, PLEKHG1, PLEKHG7, PLPP5, PLXNA3, PMS2, PNOC, PNPLA7, POFUT2, POLQ, POM121, POMT2, PPARA, PPM1D, PPOX, PPP1R12B, PPP1R3E, PPP3CC, PRH1, PRKD3, PRPF38B, PRPSAP2, PRRC2C, PSRC1, PTCH1, PTER, PTGER4, PTPN4, PTPRA, PUM2, PWWP2A, PYROXD2, QSOX2, R3HCC1L, R3HDM1, RAB27A, RABGAP1, RAD54B, RALGAPA1, RANBP10, RANBP17, RAPGEF1, RARS2, RASA2, RASA4, RBL1, RBM38, RBM4, RBM48, RBSN, REV3L, RFX7, RGL2, RGS3, RGS9, RHBDD1, RIPOR2, RMI1, RNF185, RNF216, RNF38, RNGTT, RPP38, RPRD1B, RPS6KA5, RRAGB, RSPRY1, RTEL1, RUFY2, RUMY2, S100Z, SAMD12, SAMD4A, SAMD4B, SCAI, SEC16A, SEC24D, SELENOO, SESTD1, SETD4, SETDB2, SGMS1, SH2B2, SHANK2, SHISA8, SHROOM3, SIGMAR1, SIRAL2, SLC10A3, SLC12A8, SLC20A2, SLC23A1, SLC23A2, SLC27A5, SLC2A8, SLC30A7, SLC35E3, SLC38A9, SLC4A8, SLC68A1, SLC6A16, SLC6A6, SLC71A2, SLC9A7, SLC9A8, SLC9D1, SLF2, SLMAP, SLX4, SLX9, SMCR8, SMIM12, SMIM14, SMIM20, SMPD2, SMYD4, SNAPC4, SNED1, SNN, SNTA1, SP140, SPAG16, SPAST, SPECC1L, SPG7, SPNS1, SPRTN, SPTLC1, SRBD1, SS18L1, ST7, ST7L, STK11IP, STK3, STK38, STXBP6, SUGCT, SUPT7L, SYT11, SZT2, TARBP1, TASOR2, TBC1D8B, TCP11L2, TEC, TEFM, TERF2, TERT, TEX35, TEX9, TFDP1, TFE3, TG, THEM4, THRAP3, TLR1, TM2D1, TMCC1, TMCO4, TMEM156, TMEM163, TMEM183A, TMEM260, TMEM268, TMEM59, TMEM68, TMUB2, TNRC18, TOP6BL, TOR1AIP2, TRAK1, TRAPPC9, TRIM39, TRIM52, TRIOBP, TRIP11, TRMT10B, TRMT11, TRMT2B, TRRAP, TSGA10, TSLIG3C, TSNARE1, TSPAN14, TTC21B, TTC28, TTC39C, TTL, TTN, TUBGCP6, TYW2, UAP1L1, UCKL1, UEVLD, UFM1, UGGT2, UHRF2, ULK4, UMAD1, UPRT, URGCP, USP19, USP25, USP40, USP45, USP53, USP9X, VPS13D, VPS41, VSIG10, WAPL, WDFY4, WDPCP, WDR20, WDR27, WDR37, WDR62, WDR90, WNK2, XAF1, XKR6, XXYLT1, YARS2, YBEY, YDJC, YEATS2, ZBED5, ZBTB1, ZBTB20, ZBTB25, ZBTB35, ZC3H12A, ZC3H13, ZCCHC2, ZCCHC7, ZDHHC21, ZDHHC23, ZDHHC6, ZEB1, ZFAND3, ZFAND4, ZFP41, ZFP62, ZFP90, ZGRF1, ZKSCAN1, ZMYM3, ZMYM5, ZMYND19, ZNF202, ZNF211, ZNF217, ZNF254, ZNF26, ZNF266, ZNF28, ZNF283, ZNF320, ZNF333, ZNF335, ZNF347, ZNF350, ZNF383, ZNF397, ZNF418, ZNF429, ZNF431, ZNF439, ZNF44, ZNF45, ZNF493, ZNF518A, ZNF519, ZNF529, ZNF567, ZNF573, ZNF580, ZNF586, ZNF587, ZNF592, ZNF598, ZNF600, ZNF611, ZNF655, ZNF682, ZNF688, ZNF7, ZNF70, ZNF708, ZNF718, ZNF721, ZNF726, ZNF746, ZNF766, ZNF776, ZNF780B, ZNF782, ZNF783, ZNF787, ZNF81, ZNF814, ZNF831, ZNF852, ZNF862, ZNF875, ZNF92, ZRSR2, ZSCAN25, ZSCAN30
Column: Table_2.xlsx-GCB_C-gene_name

Genes (585): ABCA6, ABCC10, ABCC4, ABCD4, ABHD18, ACACB, ACAD10, ACOT9, ACOX3, ACOXL, ACSL4, ACTR3C, ADAM28, ADIPOR2, AEN, AFF1, AGO4, AK3, ALDH1L2, ALS2, AMPD3, ANGEL2, ANKMY1, ANKMY2, ANKRD13C, ANKRD13D, ANKRD16, ANKRD26, ANKRD28, ANKRD36, ANKRD36C, AOPEP, APAF1, APBB3, APPL2, ARFGEF2, ARHGAP9, ARHGEF12, ARHGEF9, ARID4A, ARL17A, ARRDC3, ARSG, ASAP3, ASXL1, ATAD1, ATXN1, ATXN7, AUH, BABAM2, BCL11A, BCL2L1, BIRC6, BLTP1, BMAL1, BMP2K, BOLA1, BORA, BRD8, BRD9, C3orf38, C5orf24, CAMK1D, CAMLG, CAPS2, CARS2, CBLB, CBR4, CBX7, CCDC122, CCDC159, CCDC174, CCDC18, CCDC7, CCNYL1, CD72, CDC42EP3, CDC42SE2, CDIP1, CDK14, CDKL1, CEACAM21, CENATAC, CEP295, CEP57, CEP57L1, CEP83, CEP85L, CERS4, CFAP44, CFAP54, CHD1L, CHD7, CHD9, CHFR, CHIT1, CHST12, CIMAP1B, CKS1B, CLASP2, CLHC1, CMTR2, CNNM3, CNPY3, CNR1, CNTRL, COA1, COG1, COL4A4, COQ4, CPSF6, CPT1B, CREBZF, CSAD, CSNK1G1, CSPP1, CSTPP1, CTBS, CUL9, CYB5R4, DAAM1, DAPP1, DCAF16, DCAF17, DDX51, DENND1B, DENND4B, DENND6A, DENND6B, DGKD, DGUOK, DHX16, DNAJA4, DNHD1, DPH7, DPM2, DPY19L3, DRAM2, EBF1, ECHDC2, EDEM1, EFCAB7, EHBP1L1, EHMT1, ELP1, ELP2, EML6, EMSY, ENC1, ENGASE, ENOSF1, ENOX2, EPB41L4A, EPG5, EPHX2, EPM2AIP1, EPS15L1, ERAP2, ERCC6, ERICH1, ERN1, ESR1, ESR2, ETFDH, ETV6, EVI5, EXT1, FAM111A, FAM174B, FAM228B, FANCL, FBXO34, FBXO42, FBXO46, FBXW7, FBXW8, FCHO1, FCSK, FGD2, FHIP2B, FKRP, FOXP1, FRYL, FUBP3, GABRR2, GALNT14, GALT, GANC, GBF1, GBP5, GCC2, GEMIN2, GGCX, GGNBP2, GLYR1, GMDS, GOLGA1, GOLGA3, GPCPD1, GPHN, GPLD1, GRAMD1C, GRAMD4, GRAPL, GSE1, GTF2IRD2, GZF1, H2AC6, H2BC11, H2BC15, H2BC18, H2BC5, HDAC8, HEATR5A, HECTD3, HECTD4, HELQ, HEMK1, HERC1, HLA-DMA, HMBOX1, HMGN4, HNRNPF, HSCB, HSPA1A, HYCC2, HYOU1, IGFLR1, IL12RB1, IL4R, INPP4A, INTS4, IQCB1, IQSEC1, IRF4, ITFG2, ITSN2, JAK2, JSRP1, KANSL2, KANTR, KATNAL1, KATNBL1, KCNN4, KDM6B, KIAA0319L, KLF13, KLHL36, KMT2C, KMT2D, KRABD4, LARP1B, LCOR, LDLRAD4, LETM2, LHFPL2, LIG1, LMTK2, LRIF1, LRRC37A3, MAD1L1, MANBA, MAP3K14, MAP4K5, MAPKAPK5, MBTD1, MCEE, MEA1, METTL15, MGA, MINDY1, MLLT10, MORC4, MPHOSPH9, MRPL36, MRPS26, MRPS27, MRPS28, MRPS31, MRS2, MSL3, MTR, MYCBP2, MYLIP, MYNN, MYO15B, MZF1, N4BP2, N4BP2L1, N4BP2L2, NAXD, NBPF15, NBPF9, NCOA2, NDUFAF3, NDUFAF6, NEDD4, NEU3, NEURL4, NF1, NFKBID, NFX1, NFYA, NIN, NISCH, NKTR, NLK, NLRP1, NMNAT3, NMRK1, NOC3L, NR4A1, NRIP1, NSD1, NT5C2, NUCKS1, NUDCD3, NUP153, NUP88, ORC3, ORC5, OSBP2, OSBPL3, OXCT1, P2RX4, P4HA1, PABPC1L, PATL2, PCGF5, PCNT, PCNX1, PCNX2, PCNX3, PCSK7, PDCD11, PDE4D, PDSS2, PGAM5, PHF14, PHIP, PHTF1, PIGL, PIK3CG, PKD2, PKN2, PLA2G4C, PLCB2, PLEKHA2, PLEKHG1, PLEKHM1, PLK2, PLXNA3, PLXNB2, PNISR, PNOC, POLI, POMT2, POU2F1, PPARA, PPOX, PPP3CC, PPP4R3B, PPP6R2, PRDM5, PRH1, PRKD3, PRKDC, PRPF3, PRPF38B, PRPF40A, PRPSAP2, PRR3, PRRC2B, PRRC2C, PSEN2, PUM2, PWWP2A, PYURF, QSOX2, RAB27A, RABGEF1, RALGAPA1, RAPGEF1, RAPGEF2, RARS2, RASA2, RBM26, RBM38, RBM4, RBM47, RBM48, RC3H2, RDH14, RER1, REV3L, RFWD3, RHBDD1, RIC3, RNASEH1, RNF115, RNF216, RNF38, RPE, RPS6KA5, RRAGB, RTEL1, RTTN, RUBCNL, RUFY2, SCAF8, SCLT1, SCYL3, SEC16A, SEC24D, SENP7, SETD4, SETD5, SETDB2, SFI1, SFMBT2, SH2B2, SIDT1, SIK3, SLC20A2, SLC22A31, SLC23A1, SLC23A2, SLC25A17, SLC25A32, SLC25A42, SLC35B3, SLC35E3, SLC36A4, SLC38A9, SLC4A8, SLC9D1, SMAP1, SMARCD1, SMG6, SMG9, SMIM14, SMIM8, SNX19, SPAST, SPECC1L, SPG7, SRSF8, SSPN, STAMBPL1, STARD4, STK11, STK11IP, STK3, STK38, STK4, STX11, STXBP6, SUPT7L, SUSD3, SWT1, SYNE1, SZT2, TARBP1, TASOR2, TBCD, TBL1X, TDRD3, TEC, TEFM, TEX35, TFDP1, TG, TGDS, THAP3, THRAP3, TIAM2, TMA16, TMCC1, TMEM156, TMEM175, TMEM183A, TMEM260, TMEM45A, TMEM59, TMEM62, TNRC18, TOM1L2, TOP3B, TOR1AIP2, TPCN2, TPK1, TPP2, TRAK1, TRAPPC9, TRIB2, TRIM39, TRIM4, TRIM52, TRIM66, TRMT10B, TSC1, TTC12, TTC21A, TUBGCP6, UBAP2L, UBE2D4, UBE3B, UFM1, UHRF2, UMAD1, URGCP, USP12, USP25, USP4, USP40, USP53, USP9X, UTP6, UTRN, VARS1, VDR, VPS11, VPS13D, VPS45, WAPL, WASHC2C, WDPCP, WDR19, WDR27, WDR37, WRNIP1, XKR6, XRN2, YEATS2, YTHDC1, ZBTB20, ZBTB25, ZBTB35, ZC3H12A, ZCCHC7, ZDBF2, ZDHHC21, ZDHHC7, ZFAND4, ZFYVE27, ZKSCAN1, ZMIZ2, ZMYM5, ZNF100, ZNF121, ZNF189, ZNF248, ZNF266, ZNF283, ZNF335, ZNF354B, ZNF383, ZNF394, ZNF397, ZNF429, ZNF431, ZNF44, ZNF518A, ZNF518B, ZNF529, ZNF544, ZNF558, ZNF586, ZNF600, ZNF611, ZNF680, ZNF7, ZNF714, ZNF717, ZNF721, ZNF736, ZNF75D, ZNF776, ZNF814, ZNF821, ZNF92, ZRANB1, ZRSR2, ZSCAN25, ZW10
Column: Table_2.xlsx-PC_A-gene_name

Genes (455): ABCA6, ABCC1, ABCC10, ABCC4, ABHD18, ABTB1, ACACB, ACAD10, ACBD4, ACCS, ACOT9, ACOXL, ACP2, ACSL4, ACTR3C, ADAM28, ADAT1, ADCY3, ADIPOR2, AGAP4, AIM2, AK3, AMBRA1, ANAPC1, ANKMY1, ANKRD36, ANKRD36B, ANKRD36C, APOBEC3F, ARB2A, ARFGEF2, ARFIP1, ARHGAP9, ARL17A, ARSG, ASXL1, ATAD1, ATF7IP2, ATG7, ATP11A, ATXN1, AUH, BARD1, BCL2L1, BCL2L11, BIRC6, BLTP1, BMP2K, BOLA1, BRD8, BRD9, BTAF1, BTN2A2, BTNL9, C15orf40, C2CD3, C3orf38, C5orf24, CASP10, CBR4, CCDC159, CCDC163, CCDC18, CDC42SE2, CDK14, CDYL, CEACAM21, CENATAC, CEP192, CEP83, CHD1L, CHD7, CHD9, CHFR, CHIT1, CHST11, CHST12, CHSY1, CLASP2, CLEC17A, CLHC1, CMTR2, CNPY3, CNR1, COASY, COL4A4, COQ4, COQ8B, CPSF6, CSGALNACT2, CTBS, CUL9, CYB5R4, DAAM1, DCAF16, DDX11, DENND10, DENND4B, DENND6B, DGKD, DHX16, DIS3L2, DMXL1, DPY19L3, DRAM2, DTWD1, EBF1, ECHDC2, EDEM1, EHMT1, EIF3C, EIF3CL, EML6, ENGASE, ENOX2, EPG5, EPHX2, EPM2AIP1, ERCC6, ESR2, EVI5, FAM111A, FAM174B, FAM228B, FAN1, FANCA, FASTK, FBXO46, FBXW8, FCRL2, FGD2, FHIP2B, FOXJ3, FOXN3, FOXP1, FRYL, FUBP3, FUOM, G2E3, GABRR2, GALNT14, GANC, GARNL3, GBF1, GBP5, GGCX, GGNBP2, GMDS, GOLGA3, GOLIM4, GPCPD1, GPHRB, GPLD1, GRAMD4, GSE1, GTF2H2, GZF1, H2AC6, H2BC11, H2BC15, H3C4, H4C16, HACD3, HCST, HDAC8, HDDC2, HEATR3, HECTD4, HEMK1, HERC1, HERC3, HERC4, HIVEP2, HMBOX1, HMGCS1, HNRNPF, HSCB, HSPA1A, HYOU1, IGFLR1, IL12RB1, IMMP1L, INPP5B, INTS4, IQCB1, IQSEC1, IRF4, ITGB3BP, ITPR1, ITSN2, JSRP1, KIFAP3, KLF13, KMT2D, KMT5B, KRABD5, LARP1B, LDLRAD4, LHFPL2, LRRC37A2, LRRC37A3, LRSAM1, MAD1L1, MAN2A2, MARCHF5, MARCHF8, MARF1, MAST2, MAU2, MBTD1, MEA1, MED12, MED21, MEF2D, MGA, MIEF1, MIGA2, MINDY1, MLKL, MLLT10, MME, MPHOSPH9, MPV17, MRPS27, MRPS28, MRPS31, MSI2, MSL3, MSRA, MTG2, MTHFD1, MTR, MUTYH, MYCBP2, MYEF2, MYO15B, MYO18A, N4BP2L2, NAA35, NAA38, NAGLU, NBPF15, NBPF20, NBPF9, NCOA2, NDUFAF6, NDUFV3, NEDD4L, NEU3, NF1, NKTR, NLK, NLRP1, NME6, NMRK1, NOC3L, NPIPB3, NPIPB4, NR2C1, NSD1, NT5C2, NUCKS1, NUDCD3, NUP88, ORC3, ORC6, PACSIN2, PARP8, PATL2, PAX5, PCCA, PCGF5, PCNX3, PDE4D, PDPR, PHF20, PHF21A, PHIP, PHTF1, PIGL, PIK3CG, PLA2G6, PLCB2, PLEKHG1, PLXNA3, PLXNB2, PNOC, POLL, PPARA, PPFIBP2, PPOX, PPP1R16B, PPP1R3E, PPP6R2, PRH1, PRKCH, PRKD3, PRKDC, PRMT7, PRPF38B, PRPSAP2, PRRC2C, PSEN2, PSPH, PWWP2A, QSOX2, RABGEF1, RAD52, RAD9A, RALGAPA1, RALGPS1, RAPGEF1, RAPGEF2, RARS2, RASA2, RASAL3, RBM26, RBM4, RC3H2, RER1, RFFL, RIC1, RIC3, RIOK1, RNF216, RTEL1, SAMD12, SCAPER, SEC16A, SEC24D, SETDB2, SFMBT2, SGMS1, SH2B2, SIDT1, SIK3, SIPA1L1, SLC20A2, SLC23A1, SLC35E2B, SLC9D1, SMG6, SMYD3, SPG7, SPOUT1, SPRED2, SRSF8, SSH2, SSPN, STARD4, STAT6, STK11, STK38, STK4, SUPT7L, SUSD3, SZT2, TBC1D22A, TBCD, TEC, TERF2, TFDP1, THADA, THRAP3, TLR1, TLR10, TMCC1, TMCO4, TMEM131L, TMEM156, TMEM175, TMEM183A, TMEM260, TMEM45A, TMEM59, TMUB2, TNFAIP3, TNRC18, TNS3, TOR1AIP2, TPCN1, TPCN2, TRAF7, TRAK1, TRANK1, TRAPPC9, TRIM52, TRIM66, TRPT1, TRRAP, TSC1, UBAP2L, UBE3B, UBR3, UHRF2, UNKL, USP40, USP53, USP6NL, USP9X, USP9Y, UTP6, UTRN, UVSSA, VARS1, VASP, VPS13D, VRK1, WAPL, WDR19, WDR20, WDR27, WDR70, WDR75, WIPI1, WNK2, WWP1, XKR6, XPO1, XRRA1, YEATS2, YTHDC1, ZBED5, ZBTB20, ZBTB25, ZBTB35, ZBTB40, ZC3H12D, ZDBF2, ZFAND4, ZFYVE27, ZHX2, ZKSCAN1, ZMYM5, ZNF133, ZNF263, ZNF383, ZNF394, ZNF431, ZNF432, ZNF44, ZNF493, ZNF512, ZNF518A, ZNF544, ZNF573, ZNF586, ZNF600, ZNF611, ZNF7, ZNF776, ZNF814, ZNF821, ZNF827, ZNF91
Column: Table_2.xlsx-PC_B-gene_name

Genes (259): ACCS, ACOXL, ADCY7, ADIPOR2, AEBP2, AIM2, ANKRD11, ANKRD36, ANKRD36C, AP5Z1, ARFGEF2, ARHGAP9, ARHGEF12, ARSG, ASXL1, ATG7, ATP10D, ATXN1, AVL9, BACH2, BCL11A, BCL2L1, BIRC6, BMP2K, BOLA1, BRD8, BRD9, BTAF1, C16orf54, CBFA2T3, CCDC159, CCDC66, CDC42SE2, CDIP1, CDK14, CEACAM21, CENATAC, CEP350, CFAP54, CHD9, CHFR, CHST12, CLASP2, CNPY3, CPM, CPSF4, CPSF6, DCAF16, DDHD2, DDX11, DENND1B, DENND6B, DGKD, DGUOK, DHX16, DNASE1, DYRK1A, DYRK4, EBF1, EDEM1, EHMT1, EML6, ENGASE, EVI5, FASTKD4, FBXO46, FBXW4, FCRL2, FERRY3, FGD2, FHIP2B, FNBP1, FOXP1, FRYL, FUBP3, GBF1, GGCX, GGNBP2, GOLGA1, GOLGA3, GRAMD4, GTF2E2, GTF2IRD2B, H2AC6, H2BC11, H2BC15, H3C4, H4C16, H4C8, HCST, HDAC4, HDAC8, HECTD4, HEMK1, HERC1, HNRNPF, HYOU1, IGFLR1, IL4R, ILRUN, INPP5B, INTS4, IQCB1, IQSEC1, IRF4, ITSN2, JSRP1, KLC1, KLF13, KLHDC4, KMT2D, KRABD5, LARP1B, LARP4B, LHFPL2, LRRC37A3, MAD1L1, MAN2A2, MAP4, MAPKAPK5, MBD5, MEA1, MED13L, MGAT3, MINDY1, MME, MMS19, MPHOSPH9, MRPS27, MRPS31, MSL3, MTERF4, MYO15B, MYO18A, MYO19, N4BP2L2, NBPF9, NCOA3, NCOR2, NDUFAF3, NDUFAF6, NEU3, NF1, NFX1, NISCH, NKTR, NLRP1, NMRK1, NPIPB5, NSD1, NSRP1, NUDCD3, NUP43, OARD1, ORC6, OSBPL10, P2RX1, PAWR, PAX5, PCNX3, PDE4D, PDPR, PHF20, PIGL, PIK3CD, PIK3CG, PLA2G6, PLEKHG1, PLEKHM1, PNOC, POLR2J3, PPARA, PPOX, PPP6R2, PRH1, PRKD3, PRPF40A, PRPSAP2, PRRC2C, PTPRA, PUM2, RALGAPA1, RAPGEF1, RAPGEF2, RARS2, RASA2, RBM4, RBM47, RC3H2, RNF216, RTEL1, SEC16A, SEC23IP, SEC24D, SECISBP2, SFMBT2, SH2B2, SIPA1L1, SLC23A1, SLC30A6, SLC35E2B, SLC9D1, SMG6, SMIM14, SMYD3, STK4, SUSD3, TASOR2, TBCD, TFDP1, THOC3, THRAP3, TLK2, TLR1, TMCC1, TMEM131L, TMEM156, TMEM175, TMEM183A, TMEM45A, TMEM59, TNRC18, TOR1AIP2, TPP2, TRAF7, TRAPPC9, TRIP11, TSC1, TTC21A, TUBGCP6, TULP4, UBR3, UFM1, UGGT2, UHRF2, UNC50, USP4, USP40, USP9X, UTRN, VDR, VPS37B, WDFY4, XPO1, YTHDC1, ZBTB20, ZBTB35, ZCCHC7, ZDBF2, ZFAND4, ZHX2, ZKSCAN1, ZNF544, ZNF573, ZNF586, ZNF611, ZNF638, ZNF655, ZNF814
Column: Table_2.xlsx-PC_C-gene_name

Genes (953): A1BG, ABCA7, ABCD4, ACOX3, ACSL4, ACSS2, ACTR8, ACYP1, ADA2, ADAM9, ADAT2, ADCY3, ADCY7, ADIPOR2, AFMID, AGAP4, AGAP6, AGBL3, AGER, AGO3, AGPAT3, AHNAK, AHRR, AIM2, AIMP2, AIRIM, AKAP11, AKAP8, ALG10, ALG5, ALPK1, ALS2, ANAPC1, ANAPC2, ANKLE2, ANKMY1, ANKRD12, ANKRD28, ANKRD33B, ANKRD36C, ANKRD46, ANKS3, ANO9, AP1G2, APOBEC3H, APOL2, APOO, APOOL, ARB2A, ARFGEF1, ARHGAP12, ARHGAP27, ARHGAP30, ARHGAP33, ARHGEF6, ARID4A, ARIH2, ARPC4-TTLL3, ARRDC2, ARRDC3, ARSA, ASB2, ASXL1, ATAD1, ATAD3A, ATAD3B, ATF7IP2, ATG2B, ATG4D, ATL3, ATN1, ATOX1, ATP11A, ATP6V1E2, ATP7A, ATP8B2, ATP9B, ATRX, ATXN1, AUH, AVL9, AXIN1, B3GAT3, BAZ2B, BBC3, BCL11A, BCL2, BCL2L1, BICRAL, BIN1, BIRC6, BLK, BLVRB, BMAL1, BRCA2, BRD1, BRD9, BROX, BRPF3, BTAF1, BTN2A1, C12orf76, C1GALT1, C1RL, C21orf58, C2orf76, CACNA1E, CALHM2, CAMK1D, CAMK2D, CAMLG, CAMTA1, CAPN10, CAPN12, CAPN15, CAPN7, CARS2, CASC3, CBFA2T2, CBR4, CBX7, CBY1, CCDC107, CCDC125, CCDC150, CCDC159, CCDC18, CCDC74A, CCDC78, CCDC82, CCDC91, CD226, CD300A, CD55, CD72, CDC25C, CDC26, CDC42SE2, CDIP1, CDK2AP1, CDYL, CEACAM21, CENPE, CENPI, CEP104, CEP164, CEP192, CEP55, CEP83, CEP95, CERS4, CHAMP1, CHD7, CHD9, CHIC2, CHKA, CHTF18, CIT, CLASP2, CLCN6, CLDN15, CLEC17A, CNOT4, CNOT6, CNPY3, CNST, CNTRL, COL4A3, COLGALT1, COMMD8, COMTD1, COQ6, CPNE5, CPNE7, CPOX, CPSF1, CPSF6, CREBZF, CRELD2, CREM, CRIP3, CSAD, CTC1, CTNNBIP1, CTPS2, CUL5, CUL9, CXCR3, CXXC5, CYB5D2, DBF4, DBF4B, DBT, DCAF1, DCAF16, DCLRE1C, DCP2, DCUN1D2, DDHD1, DDR1, DDRGK1, DDX11, DDX6, DENND2D, DENND3, DENND4A, DEXI, DGKA, DGKE, DGKH, DGUOK, DHX32, DHX34, DHX40, DIP2A, DLGAP4, DMC1, DMXL2, DNAAF5, DNAJC5, DNASE1, DNHD1, DNMBP, DOCK6, DPAGT1, DPH6, DPP8, DPY19L4, DSE, DTX2, DTYMK, DUS2, DUSP12, DYNC2LI1, DYRK4, E4F1, ECD, ECHDC2, EDEM2, EGR3, EHBP1L1, EHMT1, ELMO1, ELMO2, ELP1, EME2, ENDOD1, ENGASE, ENTREP3, EPM2AIP1, EPN2, ERI2, ERMARD, ERO1B, ESF1, ESPL1, EVC, EXTL2, EZH2, FAAP20, FAM114A1, FAM149B1, FAM168A, FAM227B, FAM78A, FARP2, FBRSL1, FBXL17, FBXL8, FBXO10, FBXO16, FBXO4, FBXO44, FBXO46, FER, FES, FEZ1, FEZ2, FHIP2B, FIGNL1, FLVCR1, FOCAD, FOXJ3, FRA10AC1, FRMD4A, FTSJ1, FUZ, GABARAPL1, GABBR1, GALNT6, GALNT7, GAS7, GATD1, GBF1, GCFC2, GEMIN5, GEN1, GGCX, GGNBP2, GIGYF1, GIPR, GK5, GLMP, GLTP, GNA11, GNGT2, GNPDA2, GOLGA1, GOLGA3, GOLGA8A, GOLGA8B, GOLIM4, GON4L, GPHRA, GPHRB, GPR137B, GPR157, GPR55, GRAMD4, GRAPL, GRK5, GRK6, GSAP, GSDMB, GTF2E1, GTF2H2, GTF2IRD2B, GUF1, H6PD, HCST, HDAC8, HECTD4, HECW2, HEG1, HELZ, HEMK1, HERC1, HERC2, HEXIM2, HGSNAT, HIC1, HINFP, HIPK1, HIRA, HIVEP1, HMGCS1, HNRNPF, HOMEZ, HSBP1L1, HSPBP1, HUWE1, HYCC1, HYOU1, IBTK, IFIH1, IFIT1, IFNAR2, IFT38, IFT74, IGFLR1, IKBIP, IL12RB1, IL15RA, IL18R1, IL3RA, IL9R, IMMP1L, INF2, INIP, INTS13, INTS2, INTS9, INVS, IQGAP3, IRF3, IRF4, ITPKB, ITSN2, JAK2, JARID2, JMJD8, JOSD2, KANK2, KANTR, KAT6B, KCNMB2, KCTD9, KDM1B, KDM4A, KDM5B, KIAA0753, KIAA1217, KIF21B, KLF13, KLF7, KLHL18, KLHL20, KLHL27, KMT2C, KMT2D, KMT5B, KMT5C, KRABD4, KRCC1, KYAT1, LBR, LCAT, LDB1, LHFPL2, LIG3, LILRB1, LIMD1, LINS1, LMF1, LRIF1, LRRC14, LRRC27, LRRC40, LSM1, LTB4R2, LY96, MACC1, MAN2A1, MAP2K6, MAP3K10, MAP3K7, MAP3K7CL, MAP4K5, MAPK7, MAPK8IP3, MAPKAPK5, MAST3, MASTL, MAVS, MBD5, MBNL3, MBOAT1, MBTD1, MCAT, MCEE, MCPH1, MDN1, MEA1, MECP2, MED13L, MED24, MEF2A, MEF2D, MELTF, METTL1, METTL15, METTL21A, METTL2B, METTL8, MFAP3, MFSD11, MGA, MGAT1, MICB, MIER1, MINDY1, MINDY3, MINK1, MLKL, MMS22L, MNMIP1, MNT, MORN1, MPND, MRFAP1L1, MROH1, MRPL14, MRPL18, MRPS28, MSANTD4, MSH5, MTERF1, MTHFR, MTMR10, MTMR2, MUC19, MXD4, MYCBP2, MYEF2, MYL5, MYLIP, MYO15B, MZF1, N4BP2L2, NAA38, NAB1, NAPB, NAT1, NAT14, NBEAL2, NBPF12, NBPF15, NBPF9, NCF2, NCF4, NCK2, NCOA2, NCOA3, NCOA6, NDUFAF1, NDUFAF3, NDUFAF5, NDUFAF6, NDUFAF7, NDUFB1, NEIL1, NFATC1, NFATC4, NFKBID, NHEJ1, NKTR, NMRK1, NOD1, NOL3, NPIPA1, NPIPB3, NR2C1, NRF1, NSUN6, NUCKS1, NUDT22, NUMB, OGFOD2, ORMDL1, OSBPL3, OXLD1, P2RX1, PAN3, PARP9, PATL2, PAX5, PAXX, PCGF5, PCMTD2, PCNX3, PCSK7, PDCD11, PDE8A, PEAK1, PEX14, PEX26, PGAM5, PGGHG, PGS1, PHACTR4, PHF20L1, PHF7, PHIP, PICK1, PIGC, PIGG, PIGL, PIP4K2C, PIP5K1C, PIR, PKD1, PKD2, PKP4, PLA2G6, PLCL2, PLD2, PLD4, PLEC, PLEKHA2, PLEKHA4, PLEKHM1, PLGRKT, PM20D2, PMS2, PNISR, PNKD, PNRC1, POLI, POLM, POLQ, POLR2D, POLR2J3, POLR3G, POLRMT, POM121, POMGNT1, POMT1, POMT2, POP5, PPARA, PPFIA1, PPFIA4, PPOX, PPP1CB, PPP1R12B, PPP1R16A, PPP1R21, PPP4R1, PPP4R3B, PPP6R2, PRDM1, PRDM15, PRH1, PRIMPOL, PRKD3, PRKDC, PRPF38B, PRPF40A, PRPF40B, PRR14, PRRC2C, PRUNE1, PSRC1, PSTPIP1, PTAR1, PTBP3, PTDSS2, PTER, PTPN18, PTPN4, PUM1, PUM2, PUS1, PUS7, PWWP2A, PYURF, QPRT, QTGAL, RAB2B, RABGEF1, RABGGTB, RABL2A, RABL2B, RAD52, RAPGEF1, RARS2, RASA3, RASAL3, RASSF2, RBM26, RBM4, RBSN, RC3H2, RCBTB2, RCCD1, RECQL4, RELL2, REPIN1, RER1, REST, RFTN1, RGS20, RGS9, RHBDD1, RHOQ, RIF1, RILPL2, RLF, RLIM, RNF111, RNF170, RNF185, RNF207, RNF44, ROGDI, RPP38, RRAGB, RREB1, RTCA, RXRA, RYK, SAMD10, SAMD12, SAP130, SAXO6, SCIMP, SCLT1, SCO1, SCO2, SCRN3, SCYL3, SDCCAG8, SDHAF3, SDHAF4, SEC16A, SEC22A, SEC24D, SEC61A2, SELENOO, SEMA4C, SETD4, SFMBT2, SGMS1, SGO1, SGSH, SH2B1, SH2B2, SH2D3A, SH2D3C, SH3PXD2A, SH3YL1, SIDT1, SIKE1, SIPA1L1, SIPA1L3, SIRT3, SLC15A2, SLC17A9, SLC23A2, SLC25A29, SLC25A30, SLC25A32, SLC25A45, SLC27A5, SLC29A1, SLC33A1, SLC35B3, SLC35D4, SLC35E3, SLC37A1, SLC37A3, SLC41A2, SLC4A2, SLC4A7, SLC5A6, SLC7A7, SLC9A7, SLC9D1, SLCO4A1, SLF2, SLFN11, SLFN12, SLMAP, SLX9, SMC2, SMC5, SMG6, SMIM14, SMIM20, SMTN, SNAPC4, SNRNP35, SNRNP48, SNX19, SNX8, SPAG9, SPATA24, SPECC1L, SPG7, SPON2, SPSB3, SPTAN1, SRSF8, SS18L1, SSH2, ST3GAL6, STAMBPL1, STARD9, STK11, STK32C, STK36, STK38, STX2, STYXL1, SUPT7L, SYNRG, SZT2, TAF11, TAF6L, TAOK2, TARBP1, TBC1D1, TBC1D10A, TBC1D10B, TBC1D25, TBC1D2B, TBCD, TCAF2, TCEA2, TCF19, TCF7, TCP11L1, TEFM, TEN1, TESPA1, TEX264, TEX9, TFDP1, TFE3, TGFBRAP1, THOC1, TIMD4, TLE3, TLR1, TM2D1, TM2D2, TMCC1, TMCO6, TMEM11, TMEM131, TMEM131L, TMEM143, TMEM156, TMEM168, TMEM183A, TMEM185A, TMEM222, TMEM234, TMEM254, TMEM59, TMSB15B, TMUB2, TNFAIP3, TNFAIP8, TNFRSF13C, TNFRSF18, TNFRSF8, TNFSF11, TNK2, TOE1, TOMM40L, TPRA1, TRAF7, TRAK1, TRAPPC8, TREML2, TRIM13, TRIM32, TRIM39, TRIM4, TRIM65, TRIM66, TRMT13, TRMT44, TRMT61B, TRMU, TRPT1, TRRAP, TSC2, TSNARE1, TSPOAP1, TSTD2, TTC32, TTC38, TTC39C, TTI1, TTLL5, TUBG2, TUBGCP6, TXLNG, TYSND1, UBAP2, UBE2J2, UBP1, UCKL1, UGGT2, UMAD1, UNKL, UPRT, USP24, USP28, USP37, USP40, USP45, USPL1, VCPKMT, VDR, VPS13B, VPS36, VPS37B, VPS37C, VPS45, WASHC2C, WDFY4, WDR27, WDR4, WDR81, WDR89, WHR1, WRN, WWP1, XRN1, YEATS2, ZBED5, ZBP1, ZBTB20, ZBTB25, ZBTB35, ZBTB48, ZBTB5, ZBTB7A, ZC3H8, ZCCHC2, ZDBF2, ZDHHC21, ZDHHC7, ZFAT, ZFP62, ZFTRAF1, ZGRF1, ZKSCAN1, ZMIZ2, ZMYM3, ZNF142, ZNF197, ZNF202, ZNF217, ZNF236, ZNF264, ZNF275, ZNF276, ZNF333, ZNF335, ZNF337, ZNF33A, ZNF37A, ZNF384, ZNF408, ZNF431, ZNF45, ZNF480, ZNF512, ZNF513, ZNF518A, ZNF518B, ZNF519, ZNF529, ZNF544, ZNF552, ZNF558, ZNF573, ZNF608, ZNF611, ZNF616, ZNF654, ZNF687, ZNF7, ZNF710, ZNF736, ZNF76, ZNF780B, ZNF789, ZNF800, ZNF814, ZNF83, ZNF84, ZNF862, ZNF880, ZSCAN26, ZSCAN29, ZSCAN30, ZSCAN9, ZSWIM8
Column: Table_2.xlsx-LCL_A-gene_name

Genes (613): A4GALT, ABCC10, ABHD17B, ABHD18, ACOX3, ACSL4, ACYP1, ADAT1, ADCY3, ADCY7, ADIPOR2, AFG2B, AGAP4, AGBL3, AGO3, AHI1, AHRR, AIM2, AKAP11, ALS2, AMBRA1, ANAPC1, ANKRD36, ANKRD36C, ANKRD54, ANO9, AP3D1, APBB3, APOL2, ARFGEF2, ARHGAP26, ARHGAP27, ARHGEF12, ARNT, ARPC4-TTLL3, ASB1, ASH1L, ASXL1, ATAD1, ATAD3B, ATAD5, ATF7IP2, ATG16L1, ATG2A, ATN1, ATP11A, ATP13A2, ATP6V0A1, ATP7A, ATRX, ATXN1, AUH, AVL9, BAZ2B, BBC3, BBS4, BCL11A, BCL2, BCL2L13, BICD1, BIN1, BIRC6, BLK, BPHL, BRCA1, BRD3, BRD8, BRD9, BRWD1, BTAF1, BTBD7, BTN2A1, C12orf76, C19orf12, C1D, C1GALT1, C21orf58, C2CD2L, C3orf38, C5orf63, CACNA1E, CAMK1D, CAMLG, CARF, CBR4, CBY1, CCDC150, CCDC18, CCDC66, CD226, CD300A, CD72, CDC25A, CDC34, CDC42SE2, CDK12, CDKL1, CDPF1, CEACAM21, CENPE, CENPI, CENPP, CEP192, CEP295, CEP350, CEP63, CEP72, CEP83, CERS4, CHD7, CHD9, CHKA, CHST12, CIT, CLASP2, CLCN6, CLEC17A, CLEC2D, CLK4, CMTR2, CNPY3, COG7, COL4A3, COPS5, CPNE7, CPNE8, CPOX, CPSF6, CREBZF, CSTF3, CUL9, CWF19L1, DBF4B, DCAF16, DCAF17, DCLRE1C, DCP2, DDX31, DDX59, DEAF1, DERL2, DERL3, DHRSX, DHX32, DIP2A, DMD, DMXL2, DNASE1, DNHD1, DNMT1, DOCK6, DRAM2, DROSHA, DSE, EDEM3, EFEMP2, EHBP1L1, EHMT1, ELF4, ELMO1, ELP1, EMID1, EMSY, ENDOG, ENGASE, EP400, EPM2AIP1, EPS15L1, ERMP1, ESF1, EVC, EXD3, EXO1, EYA3, EZH2, FAM120A, FAM149B1, FAM193B, FAM219B, FAN1, FBRSL1, FBXL14, FBXL5, FBXO10, FBXO42, FBXO46, FBXW2, FGD2, FGR, FHIP1B, FHIP2B, FKTN, FLVCR1, FNBP1, FNBP4, FOCAD, FUBP3, GARNL3, GAS7, GBF1, GDPD5, GEN1, GGNBP2, GIGYF1, GIPR, GK5, GLMN, GLYR1, GMEB2, GNGT2, GOLGA3, GOLIM4, GORAB, GPCPD1, GPHRA, GPHRB, GPR55, GRAPL, GSAP, GTF2H2, GUF1, GZF1, H6PD, HDAC8, HECTD4, HECW2, HEMK1, HERC1, HINFP, HIRA, HMBOX1, HNRNPF, HSPBP1, HYOU1, ICOSLG, IFI27L1, IFIH1, IGFLR1, IGHMBP2, IKBKE, IKZF2, IL12RB1, IL15RA, IL18R1, IL3RA, IL40, IL9R, IMMP2L, INCENP, INTS2, INVS, IQCB1, IQSEC1, IRF4, ITFG2, ITSN2, JAK2, JMJD1C, KANTR, KATNA1, KBTBD2, KCNMB2, KCTD17, KIF18B, KIFC2, KLF13, KLF7, KLHDC4, KMT2D, KSR1, LAS1L, LEMD3, LILRB1, LMNTD2, LPGAT1, LRIF1, LTBP3, LTN1, MACC1, MAD1L1, MAMDC4, MAP2K4, MAP2K6, MAP3K7CL, MAP3K8, MAPK1IP1L, MAST3, MBD5, MBNL3, MBOAT1, MCEE, MCTP2, MEA1, MEF2A, METTL6, MFSD11, MICAL3, MIER2, MINDY3, MINK1, MMS22L, MNMIP1, MNT, MROH1, MRPS28, MTERF1, MTR, MTRF1, MUC19, MYEF2, MYLIP, MYNN, MYO15B, MYO19, N4BP2L2, NAA35, NAA38, NAGLU, NBEAL2, NBPF15, NBPF9, NCF4, NCOA3, NCOA5, NCOA6, NCOR2, NDST1, NDUFAF1, NDUFAF3, NDUFAF6, NFATC3, NISCH, NKRF, NKTR, NOD2, NOL3, NOM1, NOMO2, NSUN6, NT5C2, NUCKS1, NUDT8, OSBPL3, OXLD1, PAN3, PAOX, PARPBP, PATL2, PAX5, PAXIP1, PAXX, PCGF5, PCMTD2, PCNX3, PDCD11, PEAK1, PEX3, PGAM5, PGPEP1, PHIP, PHKA2, PHTF1, PIAS3, PIGL, PIGP, PIK3R6, PIP5K1C, PKD1, PKP4, PLEKHA2, PLXNA3, PLXNB2, PM20D2, PMS2, PNISR, PNKP, PNOC, PNRC1, POGLUT1, POLI, POLR2D, POLR2J3, POLR3F, POM121, POMT1, POP1, PPARA, PPFIA4, PPOX, PPP1R3E, PRDM15, PRPF38B, PRRC2C, PSMA1, PTCH1, PTDSS2, PUM2, PWWP2A, PYGB, PYURF, QSOX2, QTMAN, R3HDM2, RABL2A, RAD51B, RALGAPA2, RARS2, RASAL3, RBM26, RBM4, RBSN, RCBTB2, REPIN1, RER1, REV1, RGS20, RHOQ, RNF111, RNF135, RNF149, RNF170, RNF216, RNF38, RPRD1B, RPRD2, RTEL1, RTTN, RXRA, SAMD12, SDCCAG8, SEC16A, SEC24D, SEMA4C, SERTAD3, SETD4, SFMBT2, SH2B3, SH3GL1, SH3PXD2A, SIDT1, SLC15A2, SLC19A1, SLC20A2, SLC23A1, SLC23A2, SLC25A25, SLC25A29, SLC2A6, SLC2A8, SLC35B3, SLC35D4, SLC60A2, SLC9A7, SLF2, SMARCA4, SMC5, SMIM14, SNAPC4, SP140, SPG7, SPTAN1, SSH1, STAMBPL1, STAP1, STK32C, STK38, SYNPO, SYT11, SZT2, TAF6L, TAF8, TARBP1, TBC1D32, TBCK, TCEA2, TCF20, TCF7, TEC, TERF2, TET3, TEX9, TFDP1, THAP6, THRAP3, THUMPD2, TIGIT, TIMD4, TLK2, TLR1, TMCC1, TMCC3, TMEM128, TMEM131L, TMEM143, TMEM154, TMEM156, TMEM183A, TMEM254, TMEM267, TMEM41A, TMEM45A, TMEM59, TMEM8B, TMEM97, TMTC4, TNFRSF8, TNRC18, TOR1AIP2, TPCN2, TPP2, TPRA1, TRAF5, TRAK1, TRIM24, TRIM32, TRIM66, TRIO, TRIP12, TRMT10B, TRMT13, TRMT44, TROAP, TRRAP, TSC1, TSNARE1, TSTD2, TTC13, TTC32, TTLL5, TUBG2, TYSND1, UBAC2, UBFD1, UCKL1, UGGT1, UGGT2, UHRF2, UIMC1, ULK1, UMAD1, URGCP, USP18, USP33, USP40, USP9X, USPL1, UVSSA, VEZF1, VPS13B, VPS36, VRK2, WAPL, WDFY4, WDR20, WDR89, WHR1, XRN1, YEATS2, YTHDC2, YTHDF2, ZBED4, ZBTB21, ZBTB25, ZBTB35, ZC3H12A, ZCCHC2, ZDBF2, ZFP30, ZGPAT, ZGRF1, ZKSCAN1, ZMIZ1, ZMIZ2, ZNF101, ZNF107, ZNF140, ZNF141, ZNF202, ZNF211, ZNF217, ZNF248, ZNF26, ZNF263, ZNF287, ZNF32, ZNF333, ZNF397, ZNF431, ZNF45, ZNF516, ZNF518A, ZNF525, ZNF544, ZNF580, ZNF586, ZNF592, ZNF600, ZNF611, ZNF654, ZNF736, ZNF740, ZNF749, ZNF761, ZNF800, ZNF814, ZNF821, ZNF839, ZNF862, ZNF865, ZNF91, ZNHIT6, ZSCAN29, ZSCAN30
Column: Table_2.xlsx-LCL_B-gene_name

Paper: PMC9806119 (part 3 of 4)
